Paper: PMC12789019
Source: Rummagene, which extracts columns of genes from supplementary tables. Genes are given as human symbols even where the study used another organism, and not in the table's order.

Column: 41375_2025_2787_MOESM2_ESM.xlsx-Table_S1-Unnamed_1
Genes (72): CARD11, BCL2, SAMHD1, DNMT3A, XPO1, NT5C2, KMT2D, KRAS, BRAF, CDKN2A, MYC, ATM, BIRC3, ARID1A, H1-3, H1-4, TRAF3, JAK3, MAP2K1, TP53, POT1, STAT5B, MYD88, TCF3, H1-2, NOTCH1, TET2, STAT3, MAP3K14, ABL1, NRAS, CXCR4, JAK1, ID3, CREBBP, SOCS1, FAT1, PAX5, RHOA, IL7R, NFKBIE, IKZF1, NOTCH2, PHF6, PIK3CA, TRAF2, TNFAIP3, ERG, PLCG2, CBL, EGR2, FBXW7, ASXL1, EP300, IDH1, EZH2, CD79A, IDH2, CDKN2B, SF3B1, WT1, RUNX1, JAK2, BTG1, KIT, CCND3, PTEN, KLF2, CD79B, BTK, H1-5, MAPK1

Column: 41375_2025_2787_MOESM2_ESM.xlsx-Table_S5-Unnamed_2
Genes (28): NOTCH1, ARID1A, CDKN2C, POT1, KLF2, MEF2B, TP53, DNMT3A, MAPK1, TENT5C, NFKBIE, NOTCH2, BIRC3, ALDH1B1, SAMHD1, TRAF2, NRAS, MYC, FAT1, CCND1, FBXW7, H1-5, SF3B1, KMT2D, ATM, JAK1, PHF6, DIS3
